Source: Rummagene, which extracts columns of genes from supplementary tables. Genes are given as human symbols even where the study used another organism, and not in the table's order.

Genes (5): CRKL, MAPK1, PTPRO, STK11, TP53
Column: scr-12-01-25-0620.nxml-Table_1-Altered_gene

Paper: PMC12796947
